Gene lists read by software from the paper's tables and supplementary files (Rummagene). Names were converted to human gene symbols, whatever the organism studied; row order is not kept.

Genes (23): CXCL10 FGF19 CD5 GDNF STAMBP CCL8 KITLG CXCL9 DNER CCL19 CXCL5 CXCL6 CD8A CSF1 CCL2 CXCL11 TNFRSF11B CCL11 CST5 CCL4 IL12B VEGFA CCL23
Column: 41598_2022_Article_17944.nxml--Protein_symbol
Caption: that met our threshold criteria (see Materials and Methods) are listed in Supplementary Table **2**  EV inflammatory proteins significantly associated with mortality, poverty status, race, and sex4E-BP1CCL4CCL11CCL19CCL23CD5CD8ACSF-1CST5CXCL5CXCL6CXCL9CXCL10CXCL11DNERFGF-19GDNFIL-12BMCP-1MCP-2MMP-1OPGSCFSTAMBPVEGFA

Paper: PMC9386667
